Paper: PMC11310444
Gene lists read by software from the paper's tables and supplementary files (Rummagene). Names were converted to human gene symbols, whatever the organism studied; row order is not kept.

Column: 41467_2024_51117_MOESM1_ESM.pdf-1-HK2
Genes (27): SLC25A11 ALDOA PFKM PYCR1 TEAD1 COL23A1 COL2A1 ME1 COL14A1 COL3A1 COL1A1 TOMM20 PCK1 MPC1 IDH2 MPC2 MDH2 SLC25A13 CS MDH1 SIRT6 YAP1 PKM DLST ACAT1 LDHA SDHA

Column: 41467_2024_51117_MOESM1_ESM.pdf-12-Unnamed_3; 41467_2024_51117_MOESM1_ESM.pdf-13-Unnamed_3
Genes (6): MPC1 SDHA IDH2 DLST CS MPC2

Column: 41467_2024_51117_MOESM1_ESM.pdf-19-Unnamed_1
Genes (5): SDHA IDH2 MPC2 MPC1 TEAD1
